Paper: PMC11175472
Source: Rummagene, which extracts columns of genes from supplementary tables. Genes are given as human symbols even where the study used another organism, and not in the table's order.

Column: pone.0305767.s001.pdf-4-Unnamed_0; pone.0305767.s002.pdf-4-Unnamed_0
Genes (16): MMP8, KLK4, MMP20, MMP14, PCSK6, PCSK5, MMP7, MMP1, MMP26, MMP9, MMP3, MMP2, PCSK7, PCSK4, MMP12, MMP13
